Source: Rummagene, which extracts columns of genes from supplementary tables. Genes are given as human symbols even where the study used another organism, and not in the table's order.

Genes (8): TNFSF4, GALC, TGFBI, ARHGAP26, GRM7, TNFSF10, ZMIZ1, SREK1
Column: v1.xml-Table_1-Unnamed_2

Paper: PMC3749077
